Gene lists read by software from the paper's tables and supplementary files (Rummagene). Names were converted to human gene symbols, whatever the organism studied; row order is not kept.

Genes (13): BBS9 C12orf57 C2 C3 C4A C5 C6 C7 C9 NUCLEOLIN PLAC8 SUPT20H TBL1XR1
Column: pone.0088178.s011.docx-0-
Caption: per month as the SOSmean of the land-cover classes became earlier (Figure 9A and **Table S1**)  Number of pixels in each land-cover class that experienced a significant T eff increase from 1982 to 2008 ( P <0.10). The distribution of land-cover classes (C1–C23), defined according to the U.N. Land Cover Classification System, was determined from images obtained by the Medium Resolution Imaging Spectrometer [ESA GlobCover Project, led by MEDIAS-France, 48].(DOCX)  Click here for additional data file

Paper: PMC3914920
